Gene lists read by software from the paper's tables and supplementary files (Rummagene). Names were converted to human gene symbols, whatever the organism studied; row order is not kept.

Genes (434): MAPRE2, PRUNE1, NDUFA8, HSPA5, SOD2, SYTL4, CMIP, LRRC59, BAX, CBFB, PDP1, KGD4, HSP90B1, CD44, CORO1B, DOK1, NUP107, CDC37, NOLC1, ENO1, FKBP1A, CORO7, CPSF1, CCT2, ITGB1, AIFM1, CES1, SMARCC1, SQOR, PDLIM1, PPP1R21, GRPEL1, GLS, SLC25A24, UBE2O, GSS, LDHA, ETFB, TIMM9, PGRMC2, LMNB2, UBA1, UFM1, TOMM70, KCNAB2, TMX1, PDE5A, DRAP1, SLC9A1, MCCC2, RBBP4, RIPOR2, SLK, NNT, BLVRA, NUP88, MPP1, F13A1, HEPHL1, IDH1, REEP5, SUCLG1, WDR44, CS, ATP5PD, RHOT2, HEBP1, SEC61B, STAM, ZYX, VTN, ORM1, SFXN1, HSPH1, TOLLIP, DLD, ZW10, XPNPEP1, SERPINE1, CDK5RAP3, TRAP1, TXN, SLC9A9, PGM1, CLNS1A, TPI1, MMRN1, RPE, TCERG1, HNRNPA2B1, MAPRE1, HADHB, CDC50A, RUFY1, DNAH8, PF4, NUP210, LY75, ASAP2, PDXK, AFG3L2, SERPINA1, ACOT9, CPSF7, LNPEP, STIP1, PDE3A, AARS1, SMTN, COX6C, ATP13A1, SMC1A, PSMA2, SUCLA2, PHB1, CAND1, MYO1G, RNH1, PRKCSH, PTPRCAP, SH3GL1, DLST, CAT, APPL1, TPM2, GSTP1, NDUFA7, SYNCRIP, TFG, LSM4, DECR1, ARHGAP25, BSG, CD5, BCAP31, ACAT1, SMC3, PGK1, NDUFS3, SDR39U1, H1-2, SAMD9, TFAM, TUFM, SELPLG, CSTF2, TNPO1, TDRP, APMAP, CAPZA2, EPHX2, GAK, OSTF1, LMNA, TOR1AIP1, ITGAM, NDUFB8, MOB1A, ACTR1B, ACO1, SMARCC2, DNAJA2, ATOX1, HSPA4, F2, SDHA, CPSF3, HPX, TRA2B, STX7, PRDX4, IGF2R, PRDX2, IPO7, LY9, MAP2K3, LRPPRC, GZMK, MTAP, RGS18, FHOD1, ANXA6, BTF3, ARHGAP6, SIT1, NDUFB9, KPNA4, DIABLO, MAGED2, GP5, TUBB4B, PARK7, CTSH, SMS, SAMM50, MTPN, PTPRJ, KPNA3, CZIB, ARHGAP1, CAMK1, FYB1, KRI1, ZNF185, GET3, ALAD, APP, F5, PTPRC, LASP1, ADPRH, CYC1, DOK3, RANGAP1, NT5C3A, MBNL1, ALDH6A1, POR, LMAN1, GOT2, INF2, ACAA2, SLC27A3, LBR, IARS2, AGK, UBA7, PKN1, NDUFV1, NUP35, BID, ELAVL1, TMX3, PGLS, CNDP2, TOM1L2, UROD, MECP2, ATP2B4, BIN1, LAMP1, SRSF6, GIMAP7, VWF, GDI1, PSMD14, SLIRP, AK3, PPM1F, CASP8, STOML2, STX12, PARP1, ACAT2, BTK, ITGA4, VPS35, CASS4, MYLK, DDAH2, PRDX3, ACBD3, APPL2, ECH1, IMMT, MAPK14, PIN1, C3, NAPRT, SNU13, ELOB, ABRACL, ADPGK, PRDX6, RPS14, GZMA, PMVK, APOA1, RARS1, UMPS, GMPPA, CANX, NID1, DNM2, CHCHD3, TXNRD1, CD47, BABAM1, TIMP1, SPN, UBASH3B, NAXE, EIF2B1, DBNL, CBL, PHB2, SLAMF6, RBMX, SYK, HINT2, DNAJC7, PDIA3, LGALSL, SLC35A4, ATP5PO, PBXIP1, PPP6R1, GALT, ANP32E, HP1BP3, NDUFA12, CHD4, TUBA8, GLG1, FAM162A, IDH3A, AMPD2, GBE1, MYL6, TNPO3, STAT3, PTBP1, BCCIP, HLA-DRB1, COX4I1, LMNB1, CD3E, TUBA1B, CD2AP, PFKP, LAIR1, TREML1, PGD, TBXT, RUVBL2, STRAP, PRPF8, TACC3, SF3A1, VTA1, P4HB, HDHD2, ARFGAP2, SAR1A, ARHGAP18, GIMAP1, ITGB2, NUTF2, HYOU1, PDLIM5, ATP5F1B, CD74, ACO2, RPS17, ALDOA, EIF4A3, MAP1A, ASRGL1, MAP2K4, SMAP2, PKM, SPARC, TGFB1, STX4, OGDH, ATP5PB, HSPA9, CNPY4, MAVS, SH3GLB1, ALDOC, PAFAH1B2, SNCA, HNRNPM, ENO2, DAPP1, RAB14, SRSF11, ETHE1, ATP6V1G1, PREP, LYAR, STAT5B, SUN2, LPXN, ACADSB, COX6A1, MTCH2, GYG1, HLA-DRA, KIF2A, ATP1A1, SSR4, XPO1, TUBB, FBL, ASAP1, PFDN5, CNST, BTF3L4, RGS10, PDIA4, ATP5F1A, AKR7A2, BKGD, SLC4A1AP, GSTK1, AKR1A1, NRBP1, ABCE1, GNPDA1, LTBP1, HLA-B, HSPD1, SH3BGRL2, APOE, GMFG, SNAP23, PPBP, LETM1, SUCLG2, CD247, HMOX2, OPA1, EFTUD2, NDUFB3, NDUFS8, RPN1, CALU, GAPDH, TRIM25, FBP1, UQCRC1, SRGN
Column: 12883_2022_2828_MOESM2_ESM.xlsx-STAT_SIG-Unnamed_36
Caption: proteins. Principal component analysis of the data showed that the proteomes of the AARS1 p.(Arg3**2**)  Additional file 2. Statistical analysis of the proteome of affected individuals compared to healthy controls. Sheet Perseus ALL shows the full comparison and sheet ‘STAT SIG’ the statistically significant differences between the AARS1 patients and the controls. The sheet ‘STAT SIG’ has been sorted by column ‘difference’ showing how big the difference between the groups are (log10 values)

Paper: PMC9377087
